Paper: PMC6029501
Gene lists read by software from the paper's tables and supplementary files (Rummagene). Names were converted to human gene symbols, whatever the organism studied; row order is not kept.

Column: IJE2018-4579734.nxml--Unnamed_0
Caption: mammalian ADIPOR2 [122]. Adiponectin and adiponectin receptor genes are ubiquitously expressed in various tissues (**Table 1**)  Expression of adipokines (visfatin, adiponectin, and chemerin) and adipokine receptors (ADIPOR1, ADIPOR2, CMKLR1, GPR1, and CCRL2) in the main metabolic and reproductive tissues in chickenVisfatinProteinAdiponectinChemerinADIPOR1ADIPOR2CMKLR1GPR1CCRL2
Genes (5): ADIPOR1, ADIPOR2, CCRL2, CMKLR1, CMKLR2
